Source: Rummagene, which extracts columns of genes from supplementary tables. Genes are given as human symbols even where the study used another organism, and not in the table's order.

Genes (5): HSF1 NR3C1 ROCK2 SRF VDR
Column: ijms-20-02437.nxml--TF_Identity
Caption: would also seem to be high levels of a restricted number of transcription factors (**Table 2**)  Major transcription factors implicated in prostate epithelial cell differentiationRXRVDRGCRTAZSRFHSF1ROCK2

Paper: PMC6566891
